Paper: PMC12575847
Source: Rummagene, which extracts columns of genes from supplementary tables. Genes are given as human symbols even where the study used another organism, and not in the table's order.

Column: 41598_2025_20253_MOESM1_ESM.pdf-3-Unnamed_1
Genes (18): PTPRC, CD1C, HAVCR2, CD69, KLRB1, CD4, LAG3, TIGIT, CCR7, IL7R, FUT4, CXCR5, CD2, CD14, CD38, CD27, CD19, CD28

Column: 41598_2025_20253_MOESM1_ESM.pdf-4-CD95
Genes (16): FUT4, CD244, CD69, IL7R, CD226, PECAM1, HAVCR2, CD14, CD19, CD27, PTPRC, ICOS, CD4, NCAM1, B3GAT1, ENTPD1

Column: 41598_2025_20253_MOESM1_ESM.pdf-5-Unnamed_1
Genes (9): HNF1A, TBX21, FOXP3, CTLA4, KLRG1, CCR7, CD8A, CD4, TOX
